Source: Rummagene, which extracts columns of genes from supplementary tables. Genes are given as human symbols even where the study used another organism, and not in the table's order.

Genes (34): AKIRIN1 ALDH4A1 BAG2 BMI1 CASC3 CLPP DCX G6PC3 GATA6 GCC2 H3-3B H3-5 ISL1 KBTBD11 LRATD2 MOB1B NEK2 PAIP2 PDIA5 PITHD1 PPP1CC RAP1B RNF182 RPS6KA5 SEC61A1 SFXN2 SP1 TMEM167A UBE2N UGCG VEGFC WEE1 YWHAB ZFP36L1
Column: 41598_2024_61077_MOESM1_ESM.docx-0-Common_136_gene_targets_of_miR-128-3p

Genes (34): AFF4 ARHGAP12 ATP8A1 CSF1 CSRP2 DCAF7 E2F7 EYA4 FBLN5 FBXW7 FUBP3 GCNT2 GOLM1 GPAM IRS1 LDLR MAPK14 NAA50 NDST1 NR2F2 NUS1 PDE3A PDHX RELN SH3RF1 SLC39A11 STK35 TMEM91 TNPO1 UBE2W UNC13C VPS4B ZNF385A ZNF652
Column: 41598_2024_61077_MOESM1_ESM.docx-0-Common_136_gene_targets_of_miR-128-3p_1

Genes (34): ABCA1 ADAMTS5 APPBP2 DDX6 DYNLL2 EIF5 ELL2 GFPT2 GNG12 HOXA10 HOXC6 ITSN2 KAT7 LMNB1 LONRF1 MIER3 NEURL1B PDE3B PDK1 PDPK1 PPIF RET RREB1 SERTAD2 SETD7 SMAD5 STAG1 SUCO TGFBR1 TUB TXNIP USP46 WNT3A ZNF800
Column: 41598_2024_61077_MOESM1_ESM.docx-0-Common_136_gene_targets_of_miR-128-3p_2

Genes (34): BMPR2 CCNK CPEB3 DCP2 E2F3 EIF2S2 EPB41L1 EPHB2 FOXP4 GRM5 INO80D KMT2C KPNB1 MBTD1 MKNK2 MPP2 NR1D2 PLAG1 PLAGL2 RFX3 RGPD4 RXRA SGPP1 SIRT1 SLC5A3 SLC7A11 SMAD2 SOS1 SUZ12 TMBIM6 TMED5 TMEM170B ZBTB20 ZFHX3
Column: 41598_2024_61077_MOESM1_ESM.docx-0-Common_136_gene_targets_of_miR-128-3p_3

Paper: PMC11126699
